Source: Rummagene, which extracts columns of genes from supplementary tables. Genes are given as human symbols even where the study used another organism, and not in the table's order.

Genes (384): TBXT, IL6ST, SLC25A16, MYL7, ARRDC3, MYCT1, CNTFR, CYP26A1, STAB2, HOXB6, FAM124A, CFC1, WDHD1, EPHA7, SP5, ITGAV, BAMBI, KLF4, LHX1, RNF217, TMEM54, ELMO1, MUC15, FADS3, RNF175, TMPRSS11E, SLC40A1, PIM2, MSX2, CIART, MSGN1, MAP2, ID1, WNT8A, DPYSL3, TCF7L1, S100A3, SEMG1, SLPI, MCOLN3, HDGF, FAT4, PTPRZ1, NR5A2, NRP2, FZD7, SYTL5, RTL5, GPX2, NDRG2, HORMAD1, NAV2, RASGEF1B, LBH, GLIPR2, JAZF1, DKK1, APLNR, ID3, MYL4, CLC, EMP1, PRDM14, P4HA1, EVX1, C1R, HOXA1, CYP24A1, ITGA5, TIMP4, FMOD, GBA1, ZNF518B, GLI3, LRRTM1, FOLR1, EFNA1, CHD7, TNFRSF9, CER1, NEXN, GRHL2, PHC1, SLC7A11, TRIML2, FBN2, ST6GALNAC5, SRPX2, SNAI1, ANO5, ENC1, TMT1A, WNT5A, TFAP2A, TNFSF15, LIFR, ELFN1, NID1, TEAD1, VSNL1, VAMP1, MACROH2A2, GPM6B, SLCO2A1, RNF125, ACTC1, PROK1, FGD4, ZNF483, GATA2, MINAR1, IL13RA2, TMOD1, PLEKHA2, WWC3, AK4, STC2, BTG2, TOX3, RASGRP1, CXCL12, MKRN1, CCDC169, PLA2G7, ZNF600, CST1, ST8SIA3, ALDOC, RSPO3, ANPEP, TLR4, TUBE1, AHNAK, CDH10, ATP6V0A4, SLC46A3, PREX1, CDX2, TBX22, BNIP3, TRHDE, IGFBP4, LYPD6B, TCAF1, GYPB, CAPN2, SP8, FRRS1, TENT5B, SLC44A2, ARHGAP28, SPATS2, CCDC92, PAIP2B, LHFPL4, CACNA2D3, DUSP6, HOXA2, NKD1, FRAT2, GABRQ, PRKD1, ARG1, VGLL1, SLC16A10, SOX15, SCGB3A2, MMP2, VSIG10, CXCL14, LRRN4, RYR3, FAM221A, CAMKV, FBP1, COLEC12, RGS5, ASIC1, TMEM154, WLS, CCDC80, DPPA5, EDNRB, CRABP2, MED12, REEP6, CSH1, ANKRD44, HSD17B6, LEF1, SKAP2, ADGRG1, SLCO4C1, ADAMTS9, CLDN4, GRIA1, DNAI7, HMGA2, ZNF490, GATA3, CSNK1G1, PRUNE2, ALPK2, REP15, ITPRID1, CNKSR3, NTF3, DLX3, MT1M, SLCO1C1, PMP22, BMP2, NANOG, PARM1, HEG1, RGS4, PYGM, CNR2, ANKRD6, SHISA3, FZD2, FGF16, PDIA6, AFF2, KRT23, AASS, CHI3L1, CDCA7L, EOMES, SLC23A2, PCSK1, MACROH2A1, AMIGO2, TGFBR3, ZNF436, FRAS1, NFE2L3, MYORG, UNC119, CD24, ETV1, HOXA5, GXYLT2, FSHR, UTF1, TFCP2L1, ACOXL, CADPS, TBC1D9, PLA2G2A, LGR5, BMP4, RHOB, EDIL3, KRTAP21-1, TBL1X, SAMHD1, ERP27, LIX1, PSTPIP2, PRKAR2B, HOXA9, CLEC6A, CDH2, ERV3-1, PCBP4, FAM89A, TIMP3, GPRC5A, FGFR3, CTDSPL, CA11, ZSWIM3, ZEB2, CLEC4D, CCL26, SERPINF1, ABCA1, NRIP1, FN1, MYOCD, TBC1D23, TACR1, ENPEP, CD53, ANKRD1, NOX4, RHOBTB3, MIXL1, ANP32A, PIPOX, TNS4, SOX2, GAD1, DEFB128, KRT19, RARG, ITPRID2, RAB25, LIPG, DOK6, FLRT3, IL13RA1, GOLGA6B, PPFIBP1, ZSWIM6, JUP, IQSEC2, ASRGL1, AMOT, PLAAT3, PDZD4, ZNF750, NPY1R, HAS2, CXCL16, SHC3, GPR160, APOA2, PLAGL1, HSPB8, DDX43, CCDC172, PTCHD4, KDM4C, PCLAF, AMER1, VENTX, PRTG, CACNG4, DOC2B, LAYN, GCNA, GATA6, TBX3, CDC42EP1, CAMK2N1, SEPTIN6, USP3, ATP2B4, CFAP95, NRP1, PIK3AP1, SPOCK1, BTK, MBNL3, BMPER, STOM, TERF1, ID2, TGFB1, CALB1, ARSL, DAZ1, CDH11, SNAI2, RASGRP3, DPF1, ODC1, ATP12A, GAD2, TMEM266, FAM162B, ZYG11A, ADAM19, ITGA6, CA12, HHLA1, IL1A, ERVW-1, CNKSR2, HELLS, ACBD7, NTS, HAND1, GREB1L, ITGB8, HESX1, BMF, PLXNA2, CRIPTO, USP44, HUS1, TBL2
Column: 12864_2014_6430_MOESM3_ESM.xlsx-2102Ep-Genes_deregulated_in_2102Ep_cells_after_SOX2_knock-down_FDR-corrected_P-value_0_05
Caption: or downregulated were included in further analysis and can be found in Additional file **3**  Additional file 3: Table S3: Genes deregulated in 2102Ep and NTera-2 cells after SOX2 knock-down. All genes differentially regulated in 2102Ep and NTera-2 cells three days after SOX2 knock-down. Including a table with genes deregulated in both cell lines. (XLSX 123 KB)

Genes (128): CADM2, NFE2L3, LGR5, LGI1, TLR4, ETV4, SPARCL1, USP18, GRHL3, SEMA6D, FSHR, DPPA3, NFATC2, ALPK2, PRUNE2, TTC39C, PKDCC, ADM, HAND1, NTF3, DYNAP, CCDC141, GABRA3, SHC3, LRAT, AHNAK, ARSL, CALB1, NR5A2, EDIL3, GPR141, DUSP6, MAS1, CDH1, PLXNA2, TMT1A, MFAP4, PHC1, CITED2, PPP1R17, GPRIN3, TIMP4, SLCO5A1, GPR160, TRIM22, DISP1, YPEL2, ST6GAL2, AP1S2, NANOG, GRPR, GOLGA6B, BHLHE41, NTS, LEF1, SFRP2, CFAP95, TCP11L2, PNMA2, PLAAT3, PRDM14, VAMP8, SVEP1, ENTREP1, PIPOX, RGS5, POSTN, OR52A1, SLIT2, SEMG1, ZNF483, SAMD3, ATP2B4, KITLG, SPRY1, TRIB2, LRRTM1, PDE1B, BOC, APLNR, DKK1, FEZ1, SLC22A3, EPHB3, SAMHD1, LHFPL4, SEMA3C, SNAI2, MIXL1, EOMES, FABP3, CNMD, TFPI2, CDH6, LRRN1, ANGPT1, FOXO4, CFC1, AK4, CER1, MBNL3, PAMR1, WLS, MID1, SHISA3, CDA, GREM1, DSCAM, IQSEC2, DNAJC15, FST, CCDC172, PRTG, TM4SF18, RHD, SESN3, RXRG, NRP1, HHLA1, TMEM266, BMP2, GMPR, EYA1, VSNL1, SELENOP, CA11, ATP1B2, GAD1
Column: 12864_2014_6430_MOESM3_ESM.xlsx-NTera-2-Genes_deregulated_in_NTera-2_cells_after_SOX2_knock-down_FDR-corrected_P-value_0_05

Genes (56): ZNF483, CFC1, PRTG, NTS, CER1, PLAAT3, EDIL3, LHFPL4, GPR160, PHC1, NRP1, HAND1, IQSEC2, GAD1, PRUNE2, MIXL1, CCDC172, TLR4, SNAI2, APLNR, SAMHD1, MBNL3, NR5A2, DKK1, AK4, TIMP4, NANOG, PIPOX, VSNL1, ALPK2, ARSL, HHLA1, CFAP95, AHNAK, DUSP6, TMT1A, CALB1, LRRTM1, PLXNA2, NFE2L3, CA11, BMP2, EOMES, SHISA3, PRDM14, SEMG1, WLS, NTF3, RGS5, FSHR, SHC3, LGR5, TMEM266, GOLGA6B, LEF1, ATP2B4
Column: 12864_2014_6430_MOESM3_ESM.xlsx-Commonly_Deregulated_Genes-Genes_deregulated_in_both_2102Ep_and_NTera-2_cells_after_SOX2_knock-down_FDR-corrected_P-value_0_05

Genes (87): CDH11, CITED2, ADAMTS9, HAS2, HOXA5, MAP2, PCLAF, GLI3, ITGA5, ENPEP, SESN3, AMOT, PRUNE2, ZEB2, TBL1X, ENC1, ITGB8, ATP2B4, IQSEC2, CHD7, FN1, RASGRP3, ITPRID2, MACROH2A1, PREX1, CNTFR, FRAS1, SEMA6D, TFAP2A, DPF1, PKDCC, HAND1, GATA2, GRHL2, LEF1, NRP1, ELMO1, ACTC1, ARRDC3, HMGA2, NID1, TMEM54, RHOB, SNAI1, EOMES, EFNA1, JUP, YPEL2, HOXA9, PLXNA2, CADM2, MBNL3, CYP24A1, USP3, CAMK2N1, HEG1, CSNK1G1, ADAM19, WNT5A, ZNF436, AHNAK, AMER1, MINAR1, EMP1, IL6ST, LIFR, TGFBR3, NKD1, CACNG4, SNAI2, LHX1, NTF3, PRTG, CNKSR3, HDGF, WWC3, TEAD1, FZD2, NRIP1, ST6GALNAC5, RARG, NRP2, TIMP3, LIX1, IL13RA1, CDH2, ZSWIM6
Column: 12864_2014_6430_MOESM5_ESM.xlsx-Sheet1-Predicted_miRNA-target_interactions_by_master_regulator_miRNAs_with_mirSVR_miRanda_and_miRTG_microT-CDS_scores
Caption: removed any targets that were not predicted by either of these tools (2 cases) [**5**]  Additional file 5: Table S5: Predicted miRNA-target interactions by master regulator miRNAs. Master regulator miRNAs and their targets as predicted by our statistical analysis and further enhanced by microT-CDS and miRanda prediction with prediction scores included. (XLSX 15 KB)

Paper: PMC4162954
